Gene lists read by software from the paper's tables and supplementary files (Rummagene). Names were converted to human gene symbols, whatever the organism studied; row order is not kept.

Genes (9): ATOX1, ATP7A, ATP7B, CCS, COX17, MCAT, RYR1, SOD1, STEAP1
Column: fnagi-17-1688554.nxml-Table_1-Protein

Paper: PMC12554663
